Source: Rummagene, which extracts columns of genes from supplementary tables. Genes are given as human symbols even where the study used another organism, and not in the table's order.

Genes (11): MYO15A, UBFD1, EYA1, MYO7A, GAS2, SLC26A4, CIB2, GJB2, PJVK, CDH23, OTOGL
Column: main.nxml-Table_1-Gene

Genes (8): MYO15A, MYO7A, PJVK, CIB2, UBFD1, TMC1, OTOGL, CDH23
Column: mmc1.pdf-1-Unnamed_7; mmc3.pdf-8-Unnamed_7

Genes (7): MYO15A, CDH23, GAS2, MYO7A, EYA1, GJB2, SLC26A4
Column: mmc1.pdf-2-Unnamed_8; mmc3.pdf-9-Unnamed_8

Paper: PMC11730241
